Source: Rummagene, which extracts columns of genes from supplementary tables. Genes are given as human symbols even where the study used another organism, and not in the table's order.

Genes (6): ATP5F1E, ATP5MC2, COX5B, NDUFS8, PPA2, VCP
Column: se3c00068_si_001.pdf-1-Name

Paper: PMC10295354
